Paper: PMC5058471
Source: Rummagene, which extracts columns of genes from supplementary tables. Genes are given as human symbols even where the study used another organism, and not in the table's order.

Column: pone.0164075.s005.xlsx-Sheet1-Unnamed_1
Caption: periodontopathogen levels (Pg, 2 SNPs; Td, 6 SNPs; Tf, 1 SNP) (pA<0.05) (Fig 1, **S5 Table**)  Instrumental Variable Analysis.(XLSX)  Click here for additional data file
Genes (6): TLR1 TLR2 TLR4 TLR6 TLR8 TLR9

Column: pone.0164075.s002.xlsx-Sheet1-Table_S2_TLR_minor_alleles_and_their_frequencies_in_all_samples
Caption: The MAF of all 41 TLR SNPs in all subjects combined are presented in **S2 Table**  TLR Minor Alleles and Their Frequencies in All Samples.(XLSX)  Click here for additional data file
Genes (8): TLR1 TLR2 TLR3 TLR4 TLR6 TLR7 TLR8 TLR9
